Source: Rummagene, which extracts columns of genes from supplementary tables. Genes are given as human symbols even where the study used another organism, and not in the table's order.

Genes (33): C1QTNF3 CFHR5 C4BPB C8G C1RL CFHR2 C7 C1QC CFHR1 C5 C4BPA CR1 CFHR3 C1S MASP1 C1QTNF5 C9 C1QBP C3 CFB C1R CFH C2 CFHR4 C1QTNF9 CD46 C6 CD59 CFI CD55 CFD MBL2 CR2
Column: IRNF_46_2436632.nxml-Table_1-Gene; IRNF_A_2436632_SM7686.xlsx-Sheet1-MR-PRESSO_results_of_Bi_directional_analysis; IRNF_A_2436632_SM7685.xlsx-Sheet1-Horizontal_pleiotropy_analysis_Bi_directional_analysis; IRNF_A_2436632_SM7682.xlsx-Sheet1-Heterogeneity_analysis_Bi_directional_analysis; IRNF_A_2436632_SM7681.xlsx-Sheet1-Horizontal_pleiotropy_analysis_Primary_analysis

Genes (32): CFI CD59 C1QTNF9 C1RL CFHR2 CD55 CFHR3 C1QTNF5 CFD CR1 C4BPA C7 CFB CFHR4 C1QBP C1S C1QTNF3 CFH C5 MASP1 CFHR1 C6 C1QC C3 C4BPB C2 CFHR5 C9 C1R MBL2 CD46 C8G
Column: IRNF_A_2436632_SM7684.xlsx-Sheet1-Heterogeneity_analysis_Primary_analysis

Paper: PMC11616755
